Paper: PMC5751013
Gene lists read by software from the paper's tables and supplementary files (Rummagene). Names were converted to human gene symbols, whatever the organism studied; row order is not kept.

Column: ijerph-14-01596.nxml--Unnamed_0
Caption: of the 33 genomic regions and BP was also evaluated in each ancestry group (**Table 3**)  p-values from meta-analysis of the association between each genomic region and blood pressureGenomic Regionp-ValueARHGAP42ATP2B1BAG6C10orf107CACNB2CSKFESGOSR2GUCY1A3HFEMECOMMTHFRNT5C2PLCE1PLEKHA7PLEKHG1rs10850411rs1173771rs11953630rs13082711rs13209747rs1327235rs1458038rs17428471rs2932538rs4373814rs7129220SH2B3SLC39A8SOX6ULK4ZNF652ZNF831Number of genes with p < 0.2Number of genes with FDR q < 0.05
Genes (22): NT5C2, GOSR2, CABCOCO1, GUCY1A1, ARHGAP42, ATP2B1, MECOM, SH2B3, ZNF652, ZNF831, HFE, ULK4, PLEKHG1, PLEKHA7, SLC39A8, CACNB2, CSK, PLCE1, SOX6, BAG6, FES, MTHFR
